Paper: PMC13729191
Source: Rummagene, which extracts columns of genes from supplementary tables. Genes are given as human symbols even where the study used another organism, and not in the table's order.

Column: spectrum.00915-26-s0005.xlsx-Supplementary_Table_4A-Supplementary_Table_4A_Host_RNA-seq_List_of_DEGs_in_wtBCG-infected_macrophages_versus_non-infected_macrophages_FDR_0_05_fold_change_1_5
Genes (227): ACE, ACKR3, ACOD1, ADAM19, ADGRE3, ADORA2A, ADRB2, AMPD3, ANKRD1, ARHGAP11A-SCG5, ARHGAP24, ATF5, BCL2A1, BCL3, BEST1, BIRC3, BMP6, C1QTNF1, C1S, C22orf42, CACNG5, CALCRL, CCDC194, CCL19, CCL20, CCL3, CCL3L3, CCL4, CCL4L2, CCL8, CCR7, CD1D, CD38, CD40, CD80, CD83, CDC42EP2, CEACAM19, CEBPB, CMPK2, COL12A1, COL4A4, CRIM1, CSF3, CX3CR1, CXADR, CXCL1, CXCL10, CXCL11, CXCL12, CXCL13, CXCL2, CXCL3, CXCL5, CXCL6, CXCL8, CXCR4, CXCR5, CYP1B1, CYP27A1, DAZL, DDIT3, DLL1, DLL4, DRAM1, DTX4, EBI3, EDN1, EFNA5, EHD1, EIF3CL, ELOVL7, EPB41L3, ETV3L, EVA1B, FCAR, FCGBP, G0S2, GARIN5A, GASK1B, GBP4, GCH1, GCLM, GCNT1, GDF15, GIMAP8, GJB2, GOLGA8O, GPR35, HERC5, HGD, HIVEP2, HMOX1, HS3ST3B1, ICAM1, IDO1, IDO2, IER3, IFI44L, IFIT1, IFIT3, IFITM10, IGFBP3, IL1A, IL1B, IL24, IL32, IL4I1, IRAK2, IRF4, ISG15, ISG20, ITGA1, KCNQ3, KCTD7, KIRREL1, KYNU, LACC1, LAMP3, LBH, LIF, LONRF2, LOXL4, LPAR5, LRRC32, MARCKS, MCOLN2, MET, MGAT4C, MMP1, MMP10, MMP8, MSC, MT1X, MTHFD2L, MXD1, N4BP3, NAMPT, NCF1, NEURL3, NFKBIA, NFKBIZ, NMB, NOTCH2NLC, NR1H3, NRCAM, OASL, OLIG1, OLIG2, OLR1, OSGIN1, OSM, P3H2, PANX2, PCDH20, PCDH7, PCLO, PDE4DIP, PDE7B, PIK3C2B, PIR, PKDCC, PKIG, PLA2G7, PNPLA1, POPDC3, PRR5L, PTAFR, PTGES, PTGIR, PTPRO, PTX3, PXDC1, PYROXD2, RAB20, RASGEF1B, RELB, RNF144B, RNF19B, RRAD, RSAD2, S100A8, SAMSN1, SAT1, SEMA3A, SEMA6B, SERPINB2, SERPINE2, SLAMF7, SLC16A7, SLC2A6, SLC35F1, SLC43A2, SLC7A11, SOCS3, SOD2, SPRED1, SQSTM1, SRC, SSTR2, ST8SIA5, STARD10, STAT4, STX11, TBX3, THBS1, TM4SF1, TMEM119, TMEM138, TMEM176B, TNF, TNFAIP3, TNFAIP6, TNFRSF9, TNIP1, TNIP3, TPRA1, TRAF1, TREML2, TREML4, TRIM22, TTLL4, TXNRD1, VSIG2, VSNL1, WNT5A, ZC3H12A

Column: spectrum.00915-26-s0005.xlsx-Supplementary_Table_4A-Unnamed_9; spectrum.00915-26-s0005.xlsx-Supplementary_Table_4A-Unnamed_10
Genes (230): ACE, ACKR3, ACOD1, ADAM19, ADGRE3, ADORA2A, ADRB2, AMPD3, ANKRD1, ARHGAP11A-SCG5, ARHGAP24, ATF5, BCL2A1, BCL3, BEST1, BIRC3, BMP6, C1QTNF1, C1S, C22orf42, CACNG5, CALCRL, CCDC194, CCL19, CCL20, CCL3, CCL3L3, CCL4, CCL4L2, CCL8, CCR7, CD1D, CD38, CD40, CD80, CD83, CDC42EP2, CEACAM19, CEBPB, CMPK2, COL12A1, COL4A4, CRIM1, CSF3, CX3CR1, CXADR, CXCL1, CXCL10, CXCL11, CXCL12, CXCL13, CXCL2, CXCL3, CXCL5, CXCL6, CXCL8, CXCR4, CXCR5, CYP1B1, CYP27A1, DAZL, DDIT3, DLL1, DLL4, DRAM1, DTX4, EBI3, EDN1, EFNA5, EHD1, EIF3CL, ELOVL7, EPB41L3, ETV3L, EVA1B, FCAR, FCGBP, G0S2, GARIN5A, GASK1B, GBP4, GCH1, GCLM, GCNT1, GDF15, GIMAP8, GJB2, GOLGA8O, GPR35, HERC5, HGD, HIVEP2, HMOX1, HS3ST3B1, ICAM1, IDO1, IDO2, IER3, IFI44L, IFIT1, IFIT3, IFITM10, IGFBP3, IL1A, IL1B, IL24, IL32, IL4I1, IRAK2, IRF4, ISG15, ISG20, ITGA1, KCNQ3, KCTD7, KIRREL1, KYNU, LACC1, LAMP3, LBH, LIF, LOC728743, LONRF2, LOXL4, LPAR5, LRRC32, MARCKS, MCOLN2, MET, MGAT4C, MMP1, MMP10, MMP8, MSC, MT1X, MTHFD2L, MXD1, N4BP3, NAMPT, NCF1, NEURL3, NFKBIA, NFKBIZ, NMB, NOTCH2NLC, NR1H3, NRCAM, OASL, OLIG1, OLIG2, OLR1, OSGIN1, OSM, P3H2, PANX2, PCDH20, PCDH7, PCLO, PDE4DIP, PDE7B, PIK3C2B, PIR, PKDCC, PKIG, PLA2G7, PNPLA1, POPDC3, PRR5L, PTAFR, PTGES, PTGIR, PTPRO, PTX3, PXDC1, PYROXD2, RAB20, RASGEF1B, RELB, RNF144B, RNF19B, RNF228, RNF229, RRAD, RSAD2, S100A8, SAMSN1, SAT1, SEMA3A, SEMA6B, SERPINB2, SERPINE2, SLAMF7, SLC16A7, SLC2A6, SLC35F1, SLC43A2, SLC7A11, SOCS3, SOD2, SPRED1, SQSTM1, SRC, SSTR2, ST8SIA5, STARD10, STAT4, STX11, TBX3, THBS1, TM4SF1, TMEM119, TMEM138, TMEM176B, TNF, TNFAIP3, TNFAIP6, TNFRSF9, TNIP1, TNIP3, TPRA1, TRAF1, TREML2, TREML4, TRIM22, TTLL4, TXNRD1, VSIG2, VSNL1, WNT5A, ZC3H12A

Column: spectrum.00915-26-s0005.xlsx-Supplementary_Table_4B-Unnamed_9; spectrum.00915-26-s0005.xlsx-Supplementary_Table_4B-Unnamed_10
Genes (521): ABCC1, ABTB2, ACE, ACKR3, ACOD1, ACSL1, ACSL5, ADA, ADAM19, ADAMDEC1, ADGRD1, ADGRE1, ADGRE3, ADGRF5, ADORA3, ADPRHL1, ADRA2B, ADRB2, AIM2, AK8, AKR1C1, ALDH2, ALPK2, AMPD3, AMZ1, ANKRD1, ANO3, ANXA8L1, APOBEC3A, APOO, AQP9, ARHGAP24, ATF5, ATP2B1, BASP1, BATF2, BBOX1, BCL2A1, BCL3, BEST1, BHLHE41, BIN1, BIRC3, BMP6, BMP8A, BMP8B, C1QTNF1, C1S, C1orf198, C22orf42, C3, C3orf80, CA12, CACNA1E, CACNA1G, CACNA2D3, CACNB4, CACNG5, CCDC170, CCDC194, CCDC85A, CCL19, CCL2, CCL20, CCL3, CCL3L3, CCL4, CCL4L2, CCL5, CCL7, CCL8, CCR7, CD1D, CD274, CD300A, CD38, CD40, CD80, CD82, CD83, CDC42EP2, CDK5R1, CEBPB, CEMIP, CFB, CFH, CFLAR, CHODL, CHRM3, CKB, CLDN1, CLDN23, CLEC17A, CLEC4E, CMPK2, COL8A1, COXFA4L3, CREG1, CRIM1, CRYBB1, CSF3, CSPG4, CX3CR1, CXCL1, CXCL10, CXCL11, CXCL12, CXCL13, CXCL2, CXCL3, CXCL5, CXCL6, CXCL8, CXCR4, CXCR5, CYB561A3, CYP1B1, CYP27A1, CYP27B1, CYSLTR1, DAZL, DDIT3, DEPDC1B, DHRS9, DHX58, DLG3, DLL1, DLL4, DLX3, DMXL2, DNER, DPF3, DPP4, DRAM1, DTX4, DUSP1, DUSP16, DUSP7, EBF1, EBI3, EDN1, EDNRA, EDNRB, EGR3, EHD1, EIF3CL, ELL3, ELOVL7, ENAH, EPB41L3, EPSTI1, ETV3L, ETV7, FAM135B, FCAR, FCGBP, FGF2, FMN1, FOSB, FTH1, G0S2, GASK1B, GBP1, GBP4, GBP5, GCH1, GCLM, GCNT1, GFI1, GFPT2, GIMAP5, GIMAP8, GJB2, GK, GLRX, GOLGA8N, GOLGA8Q, GPR157, GPR176, GPR35, GRAMD1C, GSAP, GUCY1A2, HCK, HELZ2, HERC5, HERC6, HEY2, HHEX, HIVEP2, HMCN1, HMOX1, HOMER2, HS3ST3B1, HSPB3, HTR1B, ICAM1, IDO1, IDO2, IER3, IFI27, IFI35, IFI44, IFI44L, IFIH1, IFIT1, IFIT2, IFIT3, IFIT5, IFITM1, IGFBP3, IL11, IL13RA1, IL15, IL17RE, IL1A, IL1B, IL1R2, IL23A, IL24, IL32, IL4I1, IL7R, IRAK2, IRF4, IRF7, ISG15, ISG20, ITGA1, ITGA11, ITGA3, ITGB3, JAG2, KCNJ2, KCNMB1, KCNQ1, KCNQ3, KCTD7, KIRREL1, KLF15, KLF4, KLHL4, KLKB1, KLRC1, KLRK1, KMO, KRT80, KYNU, LACC1, LAMC2, LAMP3, LBH, LCLAT1, LGMN, LIF, LONRF2, LOXL4, LPAR5, LRFN5, LRRC32, LRRN1, LSS, LYN, MAFF, MAN1C1, MAP1LC3A, MAP3K7CL, MAP3K8, MAPK10, MARCKS, MAS1, MCOLN2, MET, MGAT4C, MMP1, MMP10, MMP19, MMP25, MMP3, MMP8, MSC, MTHFD2L, MX1, MX2, MXD1, MYOZ1, N4BP3, NAMPT, NAV3, NBPF19, NCAM1, NCF1, NDRG4, NECTIN3, NEDD4L, NEURL3, NFATC2, NFKB1, NFKB2, NFKBIA, NFKBIZ, NINJ1, NMB, NMT2, NOTCH2NLC, NPIPA6, NPIPA7, NR1H3, NR4A1, NR4A3, NRCAM, NRG1, NRGN, NRP2, NTN1, NTSR1, OAS1, OAS2, OAS3, OASL, OLFML3, OLIG1, OLIG2, OLR1, OPTN, OSBPL3, OSGIN1, OSM, P2RX5, P2RX7, P3H2, PAK5, PALD1, PANX2, PARP12, PARP14, PARP9, PCDH17, PCDH20, PCDH7, PCDH9, PDE4B, PDE4DIP, PDE7B, PDGFD, PDGFRL, PDK4, PGA4, PHACTR3, PID1, PILRA, PIM2, PIPOX, PIR, PITPNM3, PKDCC, PKIG, PLA2G7, PLD1, PLIN4, PLK2, PLK3, PLSCR1, PNPLA1, PNPT1, PODXL, POPDC3, PPIF, PPM1K, PRICKLE2, PRR5L, PTAFR, PTGER2, PTGES, PTGFRN, PTGIR, PTP4A3, PTPRO, PTX3, PXDC1, PYROXD2, RAB20, RAB27B, RASGEF1B, RCAN2, REL, RELB, RGL1, RHOQ, RIGI, RIPOR2, RND3, RNF144B, RNF19B, RNF228, RNF229, ROBO1, RORB, ROS1, RRAD, RSAD2, RSPO3, RTP4, RUNX1T1, S100A8, SAMD9, SAMD9L, SAMSN1, SAPCD1, SAT1, SDS, SEMA3A, SEMA3C, SEMA4A, SEMA6B, SERPINB2, SERPINB7, SERPINE2, SHROOM2, SIGLEC1, SLAMF7, SLC16A7, SLC1A3, SLC22A23, SLC25A27, SLC2A6, SLC35F1, SLC39A10, SLC39A14, SLC43A2, SLC7A11, SLC9A9, SLFN12L, SMIM3, SNAI2, SNN, SOCS3, SOD2, SORT1, SPATA13, SPDYE2, SPN, SPNS2, SPNS3, SPRED1, SQSTM1, SRC, SRXN1, SSTR2, ST6GAL1, ST6GALNAC2, ST8SIA5, STAB1, STAT1, STAT2, STAT4, STING1, STK17A, STX11, SUCNR1, SULF2, SYNE3, TBC1D10C, TBC1D2, TBC1D3C, TBX3, TDO2, TDRD6, TESC, TEX11, TFAP2A, TFEC, THBS1, TIPE3, TMC7, TMEM119, TMEM138, TMEM154, TMEM171, TMEM176B, TMEM37, TMEM47, TMIGD3, TNF, TNFAIP2, TNFAIP3, TNFAIP6, TNFAIP8, TNFRSF9, TNFSF10, TNFSF13B, TNIP1, TNIP3, TPRA1, TRAF1, TRDN, TREM1, TREML2, TRIB2, TRIM22, TRIM34, TRIM58, TRIM67, TRIM69, TRPA1, TTLL4, TTYH2, TXNRD1, TYMP, UCN2, USP18, UST, UXS1, VIPR1, VSNL1, WIPI1, WNT5A, XAF1, ZC3H12A, ZC3H12C, ZCCHC2

Column: spectrum.00915-26-s0005.xlsx-Supplementary_Table_4C-Unnamed_9; spectrum.00915-26-s0005.xlsx-Supplementary_Table_4C-Unnamed_10
Genes (32): AIM2, CCR7, CD300A, CD38, CMPK2, DTX4, GPRC5C, HERC5, IDO1, IFI27, IFI44L, IFIT1, IFIT2, IFIT3, IL23A, JMJD7-PLA2G4B, KLKB1, LAMP3, MX1, PRF1, PTGES, RSAD2, SIGLEC1, SLC16A10, SLC35F1, SPDYE2, STAT4, TNFAIP6, TRIM22, TTYH2, VGF, WNT5A
